Paper: PMC3309956
Source: Rummagene, which extracts columns of genes from supplementary tables. Genes are given as human symbols even where the study used another organism, and not in the table's order.

Column: 1756-0500-5-117-S6.XLS-Corr_Probes_KnownGenes-Gene_Symbol
Caption: and Δβ > 0.2. Hierarchical clustering using the top 50 of these DML (covering 4**6**)  Additional file 6Table S2. Correlation of β values from FF and FFPE samples for all the methylation probes for selected five genes  Click here for file
Genes (5): RUNX3, MGMT, VIM, MLH1, APC

Column: 1756-0500-5-117-S4.XLS-Table_Top20_FF-Unnamed_3
Caption: location (left or right colon), sex, and age. In this analysis, a total of 1,**4**  Additional file 4Table S1. The top 20 DML derived from multi-way ANOVA of FF and FFPE DNA  Click here for file
Genes (32): ESR1, ITGA8, TFPI2, BNC1, TWIST1, HTR7, TNNI3, MSX1, SCGB1D1, KCNA1, LDB3, WT1, PI3, KHDRBS2, TBX5, ITGA4, GAL3ST3, ZNF625, GATA4, PRKAR1B, PAX7, GRIK1, ZNF385D, ALX4, FBXO2, STK31, MCAM, PCDHGC4, DLX5, SORCS3, EHD3, SLC4A11
